Paper: PMC10734174 (part 2 of 2)
Source: Rummagene, which extracts columns of genes from supplementary tables. Genes are given as human symbols even where the study used another organism, and not in the table's order.

Column: 12864_2023_9896_MOESM4_ESM.xlsx-vennData_LFC1-WGCNA_module_Immport_database
Caption: and 2090 key module genes. As shown in Fig. 5A,36 IRDEGs were identified—Supplementary material **4**  Additional file 4
Genes (177): ACVR1B ACVR2A ADA2 ADM ADRB2 AHNAK AKT1 AQP9 BACH2 BPHL C3AR1 CARD11 CBLB CCL28 CCR1 CCR4 CCR6 CD14 CD1C CD22 CD244 CD28 CD4 CD40LG CD72 CD74 CD79B CD81 CD86 CD8B CHUK CIITA CKLF CMTM1 CMTM2 CMTM4 CMTM6 CMTM8 CR2 CSF1R CTLA4 CX3CR1 CXCL16 CXCR3 CXCR4 CXCR5 CXCR6 CYBB EBI3 ELAVL1 FASLG FCER1G FGF13 FGR FLT3 FPR1 FPR2 FYN GMFB GMFG GRN HBEGF HCK HGF HLA-DOA HLA-DOB HLA-DPB1 HLA-DQB1 HLA-DRA HMOX1 ICAM1 ICAM2 ICOS IFNAR1 IFNGR1 IFNGR2 IL10RA IL10RB IL11RA IL16 IL17RA IL1B IL1R1 IL1RN IL23A IL27RA IL4R IL5RA INHBB INSL3 JAG1 JAK1 JAK2 KIR2DL1 KLRC3 KLRD1 LANCL1 LAT LCK LGR6 LILRB3 LTA LTB LTB4R LTBP3 LTBR LTF MALT1 MAP3K14 MAPK14 MARCO MR1 NCR3 NFATC3 NFKBIA NFKBIZ NR1D2 NR2E1 NR3C2 NRAS OGFR OPRL1 ORM1 OSM PDGFD PGLYRP1 PIK3CB PIK3R1 PLAUR PLCG1 PLSCR1 PPARG PPIA PPP3CC PRKCQ PROK2 PTGDR PTGDS PTGER4 PTGS2 RABEP1 RASGRP1 RASGRP3 RELB RNASEL RORA RORC S100A11 S100A6 S100A8 S100A9 SEMA4A SEMA4B SEMA4D SEMA4F SEMA6B SH2D1A SH2D1B SLC11A1 SLC40A1 SLPI SOS2 TCF7L2 TGFA TLR2 TLR4 TLR7 TLR8 TNFAIP3 TNFRSF1A TNFRSF25 TNFSF13 TXK VEGFB VIPR1 ZAP70 ZYX

Column: 12864_2023_9896_MOESM4_ESM.xlsx-vennData_LFC1-WGCNA_module_DEGs_cluster
Caption: and 2090 key module genes. As shown in Fig. 5A,36 IRDEGs were identified—Supplementary material **4**  Additional file 4
Genes (119): ADGRG1 ALPL ANKRD22 ANXA3 ARG1 ATP11B ATP9A BCL11B BCL2A1 BMX C12orf57 CA4 CACNA1E CCNA1 CD163 CD177 CD2 CD27 CD5 CD52 CD6 CD7 CD96 CDC25B CEACAM1 CKAP4 CLEC4D CRIP1 CTSW CYP1B1 DAAM2 DACH1 DHRS9 DYSF ECHDC3 ENTPD7 EOMES ETS2 EVL EXOSC4 F5 FAM20A FCER1A FCMR FCRLA FGFBP2 FKBP5 GADD45A GPR18 GPR84 GRB10 GYG1 GZMA GZMH GZMK HK3 HP HPGD IDI1 IRAK3 ITGB7 KBTBD7 KCNE1 KLHL2 KLRB1 KLRG1 LAX1 LDHB LEF1 LILRA5 LIME1 LIN7A LRG1 LRRN1 MAL MAP4K1 MCTP2 MERTK MGAM MMP8 MS4A4A NAIP NECAB1 NELL2 NLRC4 NSUN7 OLAH OLFM4 OPLAH PCOLCE2 PECR PFKFB2 PFKFB3 PGS1 POR PTPRCAP PVRIG RGL4 RUNX3 SAMSN1 SERPINB1 SIPA1L2 SKAP1 SLC1A3 SMPDL3A SPOCK2 ST6GALNAC3 SULT1B1 TBC1D8 TDRD9 TLR5 TMT1B TSHZ3 UBASH3A UGCG UPP1 VNN1 VPREB3 ZDHHC19

Column: 12864_2023_9896_MOESM4_ESM.xlsx-vennData_LFC1-WGCNA_module_Immport_database_DEGs_cluster
Caption: and 2090 key module genes. As shown in Fig. 5A,36 IRDEGs were identified—Supplementary material **4**  Additional file 4
Genes (36): CCL5 CCR3 CCR7 CD247 CD3D CD3E CD3G CD79A CD8A FLT3LG GNLY GZMB HLA-DMA HLA-DMB HLA-DPA1 HLA-DQA1 IL18R1 IL18RAP IL1R2 IL1RAP IL2RB IL32 IL7R ITK KL LCN2 MMP9 NEDD4 PDGFC PRF1 RETN S100A12 S100P SOCS3 SORT1 TGFBR3

Column: 12864_2023_9896_MOESM3_ESM.xlsx-diff_lfc0_263_FDR0_05-Unnamed_0
Caption: samples were extracted as the training set from the following four datasets: GSE28750, GSE54514, GSE6906**3**  Additional file 3
Genes (2466): AAK1 AARS2 ABCA1 ABCA13 ABCB1 ABCB6 ABCD1 ABCE1 ABHD14B ABL1 ABLIM1 ABTB3 ACAA1 ACACB ACOT9 ACOX2 ACSL1 ACSL3 ACSL4 ACSS2 ACTA2 ACTR10 ACTR1B ACTR5 ACVR1 ACVR1B ACVR2A ADA ADA2 ADAM17 ADAM28 ADAM9 ADAMTS2 ADARB1 ADCK2 ADCY3 ADCY4 ADGRE1 ADGRE3 ADGRG1 ADGRG3 ADGRG5 ADHFE1 ADIPOR1 ADK ADM ADNP ADORA2B ADRB2 AFF3 AGK AGMAT AGPAT1 AGPAT2 AGPAT5 AGTPBP1 AGTRAP AHNAK AIG1 AIM2 AIRIM AK5 AKAP11 AKAP7 AKR1B1 AKR7A2 AKT1 ALCAM ALDH18A1 ALDH1A1 ALDH5A1 ALDH9A1 ALDOC ALKBH8 ALMS1 ALOX15 ALOX15B ALOX5 ALOX5AP ALPK1 ALPL AMD1 AMOT AMPH ANGPT1 ANK1 ANK3 ANKMY1 ANKMY2 ANKRD22 ANKRD33 ANKRD36B ANKRD44 ANKRD46 ANKRD55 ANKRD9 ANKS1A ANXA1 ANXA3 AP3B2 AP3M2 APEX1 APH1B APOBEC3D APOL3 APOL6 APRT AQP3 AQP9 ARG1 ARG2 ARGLU1 ARHGAP10 ARHGAP12 ARHGAP24 ARHGEF11 ARHGEF18 ARHGEF3 ARID2 ARID3A ARID5A ARK2C ARL11 ARL2BP ARL4C ARL5B ARMC1 ARMCX5 ARPC3 ARRDC3 ASAH1 ASB7 ASCC2 ASF1A ASGR2 ASPH ASPHD2 ASPM ASTE1 ATF3 ATF6 ATF7IP2 ATG3 ATG7 ATG9A ATIC ATL3 ATM ATOX1 ATP10A ATP11B ATP13A3 ATP1B2 ATP2B1 ATP2C2 ATP5MF ATP5MJ ATP6V0A2 ATP6V0D1 ATP6V0E1 ATP6V0E2 ATP6V1C1 ATP6V1D ATP6V1E1 ATP8B2 ATP8B4 ATP9A ATXN7L3 AURKA AURKB AUTS2 AXIN2 AZI2 AZU1 B3GNT2 B3GNT5 B3GNT8 B4GALT4 B4GALT5 BACE2 BACH2 BAK1 BAMBI BANK1 BASP1 BATF BATF2 BAZ1A BBLN BBS2 BCAS4 BCAT1 BCKDHB BCL11A BCL11B BCL2 BCL2A1 BCL2L1 BCL6 BCL9L BCOR BCORL1 BDP1 BEX1 BEX4 BIN1 BIRC2 BIRC3 BIRC5 BIVM BLK BLOC1S1 BLVRB BMS1 BMX BNIP2 BPGM BPHL BRI3 BRSK1 BST1 BST2 BTAF1 BTG1 BTLA BTN3A1 BTN3A2 BUB1 BUB3 C12orf57 C1GALT1C1 C1QA C1QB C1QC C1RL C1orf122 C1orf162 C2 C3AR1 C4BPA C5 C8orf33 C9orf40 C9orf72 CA1 CA4 CA5B CAB39 CABIN1 CABP5 CACNA1E CACNA1I CACNA2D2 CACNA2D3 CACNG6 CAMK1 CAMK1D CAMK2D CAMK2G CAMK2N1 CAMK4 CAMKK2 CAMP CAMSAP1 CAP1 CAPG CAPN3 CAPN7 CAPZA1 CAPZA2 CARD11 CARD19 CARD6 CASK CASP1 CASP4 CASP5 CASP8 CASP9 CATSPER1 CAVIN2 CAVIN3 CBLB CBLL1 CBX5 CBX7 CBY1 CCDC14 CCDC15 CCDC17 CCDC25 CCDC66 CCDC91 CCDC92 CCL28 CCL5 CCNA1 CCNA2 CCNB1 CCNB1IP1 CCNB2 CCND2 CCND3 CCNDBP1 CCNE2 CCPG1 CCR1 CCR3 CCR4 CCR6 CCR7 CD14 CD151 CD160 CD163 CD177 CD1C CD2 CD22 CD244 CD247 CD27 CD274 CD28 CD300C CD300LB CD36 CD38 CD3D CD3E CD3G CD4 CD40LG CD44 CD47 CD5 CD52 CD55 CD58 CD59 CD6 CD63 CD69 CD7 CD72 CD74 CD79A CD79B CD81 CD82 CD84 CD86 CD8A CD8B CD9 CD96 CD99 CDA CDADC1 CDC14A CDC16 CDC20 CDC23 CDC25A CDC25B CDC42EP3 CDC42EP4 CDC42SE2 CDCA5 CDCA8 CDK10 CDK5 CDK5RAP1 CDKN1C CDKN2B CDKN2C CDKN2D CDKN3 CDT1 CEACAM1 CEACAM21 CEACAM3 CEACAM4 CEACAM6 CEACAM8 CEBPA CEBPB CEBPD CEL CEMIP2 CENATAC CENPE CENPF CENPK CENPN CEP290 CEP55 CEP63 CEP68 CERK CERT1 CETP CFAP410 CFAP68 CFD CFLAR CFP CHCHD1 CHD3 CHD6 CHIC2 CHMP5 CHMP7 CHPT1 CHST12 CHST7 CHSY1 CHUK CIB1 CIITA CILK1 CIRBP CISD2 CITED4 CKAP4 CKLF CKS2 CLASP2 CLC CLDN9 CLEC10A CLEC1B CLEC2D CLEC4D CLEC4E CLEC5A CLEC7A CLIC1 CLIC2 CLIC3 CLIC4 CLIP4 CLSTN1 CLYBL CMBL CMPK1 CMPK2 CMTM1 CMTM2 CMTM4 CMTM5 CMTM6 CMTM8 CNIH4 CNNM3 CNOT7 COG2 COL17A1 COL7A1 COQ8B CORO2A COX15 COX5B COX7A2 COX7B COX8A COXFA4 COXFA4L3 CPA3 CPD CPEB4 CPVL CR1 CR2 CREBZF CREG1 CRIP1 CRIP2 CRISPLD2 CROT CRTAP CRY1 CRY2 CRYZ CSF1R CSGALNACT2 CSNK1G2 CST7 CSTA CSTB CTDP1 CTDSP2 CTDSPL2 CTLA4 CTNNAL1 CTPS2 CTSA CTSD CTSG CTSO CTSW CTSZ CUEDC1 CUX1 CWF19L2 CX3CR1 CXCL10 CXCL16 CXCL5 CXCR3 CXCR4 CXCR5 CXCR6 CXXC5 CYB5D1 CYB5R1 CYB5R3 CYBA CYBB CYBC1 CYFIP2 CYLD CYP1B1 CYP2U1 CYP4F12 CYP4V2 CYYR1 DAAM2 DACH1 DAP DBP DCK DCTD DCTN4 DCUN1D3 DDAH2 DDB1 DDHD2 DDX10 DDX18 DDX24 DDX27 DDX31 DDX46 DDX5 DDX55 DEFA4 DEGS1 DENND11 DENND2C DENND2D DENND3 DENND4C DEPDC1B DET1 DEXI DFFB DGAT2 DGKA DGLUCY DHCR7 DHRS13 DHRS3 DHRS9 DHX15 DHX57 DIAPH2 DIPK1A DIS3L DISC1 DNAAF10 DNAAF5 DNAJA1 DNAJA3 DNAJB11 DNAJC13 DNAJC3 DNAJC5 DNASE1L1 DNMT1 DOCK10 DOK2 DOK3 DORIP1 DPEP2 DPEP3 DPH3 DPP3 DPP4 DPY19L3 DRC2 DSC1 DSC2 DSE DTL DUS3L DUSP1 DUSP14 DUSP3 DUSP6 DYNC2I1 DYNLT1 DYNLT5 DYRK2 DYRK3 DYSF E2F3 E2F5 E4F1 EAF2 EBF1 EBI3 ECE1 ECHDC2 ECHDC3 ECM1 EDAR EDEM2 EEF2 EEIG1 EEPD1 EFEMP2 EFHC2 EGR1 EHBP1 EHD1 EIF2AK2 EIF2AK3 EIF2AK4 EIF3A EIF3B EIF3E EIF3F EIF3G EIF3H EIF3M EIF4B EIF4E3 EIF4G3 EIF5B ELAPOR1 ELAVL1 ELF1 ELL2 ELMO2 ELOVL5 ELP2 ELP3 EMILIN2 EML4 EMP1 ENO1 ENO2 ENOPH1 ENOSF1 ENPP5 ENTPD1 ENTPD7 ENTR1 ENY2 EOMES EP400 EPAS1 EPB41 EPB42 EPHA1 EPHA4 EPHB1 EPHX2 EPRS1 EPSTI1 ERAP2 ERBB2 ERLIN1 ERMAP ERMP1 ERO1A ETS1 ETS2 ETV6 ETV7 EVL EXOC6 EXOSC10 EXOSC2 EXOSC4 EXOSC5 EXOSC7 EXOSC8 EXOSC9 EXT1 F5 F8 FAABTP FAH FAM110B FAM20A FAM20C FAM241A FAM43A FAM50B FAM53B FANCD2 FARS2 FASLG FASTKD2 FBL FBLN1 FBN2 FBXL5 FBXO21 FBXO30 FBXO31 FBXO32 FBXO6 FBXO7 FBXW2 FCAR FCER1A FCER1G FCER2 FCGBP FCMR FCRL3 FCRLA FEM1B FEM1C FERMT3 FES FFAR2 FGD4 FGF13 FGFBP2 FGL2 FGR FHDC1 FHL2 FIG4 FKBP15 FKBP4 FKBP5 FLOT1 FLOT2 FLT3 FLT3LG FLVCR2 FMNL3 FN3KRP FNBP1 FNBP4 FOLR3 FOSL2 FOXC1 FOXM1 FOXO1 FOXP1 FPR1 FPR2 FRMD3 FRY FSTL3 FTO FUBP3 FURIN FUT4 FUT7 FYN FZD5 G0S2 G3BP1 G3BP2 G6PD GABARAPL2 GADD45A GADD45B GADD45G GAL3ST4 GALK1 GALNS GALNT12 GALNT14 GALNT2 GALNT3 GALT GAPDH GARRE1 GAS6 GAS7 GATA2 GATA3 GBE1 GBGT1 GBP6 GCA GCH1 GCLM GCN1 GCNT1 GDPD3 GEMIN4 GFM1 GFOD2 GFUS GGA2 GGH GIMAP1 GIMAP4 GIMAP6 GIMAP7 GINS2 GIPC1 GJB6 GLA GLDC GLIPR1 GLMN GLOD4 GLRX GLS GLT1D1 GM2A GMFB GMFG GNA15 GNAI3 GNB2 GNB4 GNG5 GNG8 GNLY GNPDA2 GNS GOLGA8A GPA33 GPAM GPD1L GPR137 GPR160 GPR162 GPR18 GPR27 GPR34 GPR68 GPR84 GRAMD1A GRAP GRAP2 GRB10 GRINA GRIP2 GRN GRPEL2 GSN GSPT1 GSPT2 GSTO1 GSTP1 GTF2I GTPBP1 GTPBP4 GTPBP6 GTPBP8 GYG1 GYPA GYPB GYPC GYPE GZMA GZMB GZMH GZMK GZMM H1-0 H2AC17 H2AC8 H2AJ H2BC11 H2BC12 H2BC17 H2BC21 H2BC5 H4C4 H6PD HABP4 HACD1 HACD2 HACD3 HACL1 HADH HAGH HAPSTR1 HBD HBEGF HCK HCN4 HDAC4 HDC HEATR1 HEATR5B HEBP2 HECW2 HEG1 HEMGN HERC2 HGF HIBADH HIP1 HIP1R HJURP HK3 HLA-DMA HLA-DMB HLA-DOA HLA-DOB HLA-DPA1 HLA-DPB1 HLA-DQA1 HLA-DQB1 HLA-DRA HLTF HLX HMGB2 HMMR HMOX1 HNRNPA0 HNRNPD HNRNPU HOMER3 HOOK1 HOPX HOXB2 HP HPCAL4 HPGD HPSE HRH2 HRK HROB HSD17B8 HSD3B7 HSDL2 HSF2 HSH2D HSPA6 HSPA9 HSPB1 HTATIP2 HVCN1 HYAL2 HYCC2 IARS1 ICAM1 ICAM2 ICOS ID3 IDH1 IDI1 IDS IER3 IFI27 IFI35 IFI44 IFI6 IFITM1 IFITM2 IFITM3 IFNAR1 IFNGR1 IFNGR2 IFT38 IFT74 IGF2BP3 IGFBP2 IGFBP3 IGFBP7 IGSF6 IGSF9B IKZF1 IKZF3 IKZF5 IL10RA IL10RB IL11RA IL12RB1 IL16 IL17RA IL18R1 IL18RAP IL1B IL1R1 IL1R2 IL1RAP IL1RN IL23A IL27RA IL2RB IL32 IL4R IL5RA IL7R ILF3 IMP3 IMP4 IMPDH1 IMPDH2 INHBB INPP4B INPP5E INSC INSL3 INTS9 IPO9 IQCB1 IRAG1 IRAG2 IRAK2 IRAK3 IRAK4 IRF7 IRF8 IRS2 IRX3 ISOC1 ITFG2 ITGA2B ITGA4 ITGA5 ITGA6 ITGA7 ITGAM ITGB1 ITGB7 ITK ITM2A ITPKB ITPKC ITPR1 ITPR3 ITPRID2 JAG1 JAK1 JAK2 JAK3 JARID2 JDP2 JMJD1C JMJD6 JOSD2 JSRP1 JUNB JUP KBTBD7 KCND1 KCNE1 KCNE5 KCNJ15 KCNJ2 KCNMA1 KCTD21 KIAA0040 KIAA0753 KIAA1671 KIAA1958 KIF11 KIF14 KIF15 KIF1B KIF20A KIF21A KIF2C KIF5B KIF5C KIFAP3 KIFC1 KIR2DL1 KIT KL KLF12 KLHDC2 KLHDC4 KLHDC8B KLHL2 KLHL20 KLHL22 KLHL24 KLHL3 KLHL8 KLRB1 KLRC3 KLRD1 KLRF1 KLRG1 KMT5A KPTN KREMEN1 KRI1 KRT72 KRT73 KYNU LACTB LAIR1 LAMC1 LANCL1 LAP3 LAPTM4B LARS1 LAS1L LAT LAT2 LATS2 LAX1 LBH LCK LCN2 LDHA LDHB LDLR LDLRAP1 LEF1 LEPROTL1 LETMD1 LFNG LGALS1 LGALS2 LGALS8 LGR6 LHFPL2 LHFPL6 LILRA5 LILRB3 LILRB4 LIMA1 LIME1 LIMK2 LIN7A LIPT1 LMNB1 LMTK2 LNPK LONRF3 LOXL3 LPAR5 LPCAT2 LPIN1 LPXN LRATD2 LRBA LRFN3 LRG1 LRIG1 LRIG2 LRP10 LRPAP1 LRPPRC LRRC14 LRRFIP2 LRRN1 LRRN3 LSG1 LTA LTB LTB4R LTBP3 LTBR LTF LTV1 LUC7L LY86 LY9 LY96 LYAR LYRM1 LYSMD2 LYSMD4 MACIR MAD1L1 MAD2L2 MADD MAF MAFB MAFG MAGED1 MAGEE1 MAGEH1 MAL MALT1 MAN1A1 MAN1C1 MAN2A2 MANSC1 MAOA MAP1A MAP1LC3A MAP1LC3B MAP2K6 MAP3K11 MAP3K14 MAP3K20 MAP3K4 MAP4K1 MAP4K2 MAPK14 MAPKAPK2 MARCKS MARCKSL1 MARCO MARS2 MATK MBNL1 MBNL2 MBNL3 MBOAT2 MBOAT7 MBP MCCC1 MCM10 MCM3 MCM7 MCOLN2 MCPH1 MCTP1 MCTP2 MCUB MDC1 MDFIC MEA1 MEF2A MEF2C MEF2D MEGF9 MELK MEN1 MEPCE MERTK METAP1 METRNL METTL9 MEX3C MFAP3 MFN2 MFNG MGA MGAM MGAT1 MGMT MGST1 MICAL1 MICAL2 MICB MIDN MIER1 MKNK1 MLKL MLLT10 MLLT11 MLLT6 MMD MME MMP25 MMP8 MMP9 MMRN1 MOAP1 MORC2 MOSPD2 MOSPD3 MPDU1 MPEG1 MPHOSPH10 MPHOSPH9 MPO MPP7 MPPE1 MR1 MRFAP1L1 MRM2 MRPL28 MRPL45 MRPS25 MRPS27 MRPS30 MRPS35 MRPS6 MRPS9 MS4A1 MS4A2 MS4A3 MS4A4A MS4A6A MSRA MSRB2 MSRB3 MT1E MT1F MT1G MT1X MT2A MTA1 MTF1 MTHFD2 MTMR3 MTO1 MTR MTRFR MTSS1 MTX1 MTX3 MUC1 MVP MXD3 MXRA7 MYBPC3 MYC MYD88 MYL6 MYL6B MYL9 MYO10 MYO9A MYOM2 N4BP1 N4BP2L1 NAE1 NAIP NANS NAP1L1 NAPEPLD NARF NARS1 NARS2 NAT1 NAT10 NBEAL2 NBN NCALD NCAM1 NCAPG NCF4 NCOA7 NCR3 NDE1 NDRG2 NDST1 NDST2 NDUFA1 NDUFAF1 NDUFB3 NDUFV2 NECAB1 NECTIN2 NEDD4 NEK2 NELL2 NETO2 NEU1 NEXN NFATC3 NFE2 NFIL3 NFKBIA NFKBIZ NFX1 NHERF1 NHS NIBAN2 NIBAN3 NIF3L1 NIPA1 NIPSNAP1 NIT2 NKIRAS1 NKTR NLRC4 NLRP1 NLRP12 NME4 NMRAL1 NMT2 NOB1 NOC3L NOCT NOD2 NOL11 NOL6 NONO NOP53 NPAT NQO2 NR1D2 NR2C2AP NR2E1 NR3C2 NRAS NRBP1 NRDC NSMCE4A NSUN2 NSUN3 NSUN6 NSUN7 NT5DC1 NT5DC2 NT5E NT5M NTNG2 NTSR1 NUBPL NUCB1 NUCKS1 NUCLEOLIN NUDT16 NUDT21 NUP107 NUP160 NUP205 NUP210 NUP35 NUP54 NUP88 NUP93 NUSAP1 NVL OASL OAT OCIAD2 ODAD4 ODC1 OFD1 OGFR OGFRL1 OGT OIP5 OLAH OLFM1 OLFM4 OLIG2 OLR1 OPLAH OPRL1 ORAI2 ORM1 ORMDL2 OSBPL10 OSBPL3 OSBPL7 OSCAR OSGEP OSGEPL1 OSM OTOF OTULINL OVGP1 OXA1L OXCT1 P2RX1 P2RY10 P2RY8 PAAF1 PADI2 PADI4 PAFAH2 PAG1 PAM PAN2 PAQR4 PAQR7 PAQR8 PARP1 PARP10 PARP15 PARP9 PASK PATJ PBXIP1 PCBD2 PCBP2 PCCA PCID2 PCLAF PCMT1 PCMTD2 PCNT PCNX1 PCNX2 PCOLCE2 PCSK5 PCSK7 PCTP PCYOX1 PCYOX1L PDCD4 PDE3B PDE7A PDGFC PDGFD PDHB PDK3 PDLIM7 PDPR PDSS1 PDZD4 PDZD8 PDZK1IP1 PEA15 PEBP1 PECAM1 PECR PEF1 PEX13 PFAS PFKFB2 PFKFB3 PFKFB4 PGD PGK1 PGLYRP1 PGM1 PGM2 PGS1 PHACTR4 PHC1 PHC2 PHF14 PHF21A PHGDH PHOSPHO1 PHOSPHO2 PHTF1 PI16 PID1 PIGB PIGP PIGU PIK3AP1 PIK3C2A PIK3C2B PIK3CB PIK3IP1 PIK3R1 PIM3 PITPNC1 PIWIL4 PJA1 PKIA PLA2G7 PLAC8 PLAUR PLB1 PLCG1 PLCH2 PLD1 PLEKHA1 PLEKHB1 PLEKHF1 PLEKHG3 PLEKHO1 PLEKHO2 PLOD1 PLOD2 PLP2 PLPP2 PLSCR1 PLSCR4 PLVAP PMAIP1 PNMA3 PNPLA1 PNPLA6 POGLUT3 POLE2 POLG2 POLQ POLR1C POLR1E POLR3GL POLR3H POMP POP5 POR PPARG PPAT PPIA PPIE PPIH PPIL3 PPM1F PPM1K PPM1M PPP1CC PPP1R10 PPP1R13B PPP1R16B PPP1R2 PPP1R3B PPP1R3D PPP2R2B PPP2R5A PPP3CC PPRC1 PPTC7 PRC1 PRDX5 PRF1 PRG2 PRKAG1 PRKAR2A PRKCD PRKCH PRKCQ PRKDC PRKRA PRMT3 PRMT5 PRMT6 PROK2 PROS1 PRPF19 PRPF8 PRPS1 PRR13 PRR5 PRRC1 PRSS23 PRSS33 PRTN3 PSAT1 PSENEN PSG3 PSIP1 PSMA2 PSMA4 PSMB3 PSMB6 PSMF1 PSTPIP2 PTCD2 PTCH1 PTEN PTGDR PTGDS PTGER4 PTGES PTGS2 PTMS PTPN2 PTPN4 PTPRCAP PTPRJ PTTG1 PURA PUS3 PVRIG PWP1 PXK PYCARD PYGL PYHIN1 QPCT QSOX1 QTMAN RAB11FIP1 RAB11FIP3 RAB11FIP4 RAB13 RAB1A RAB20 RAB22A RAB24 RAB27A RAB2A RAB31 RAB32 RAB33B RAB37 RAB3IL1 RAB40B RAB6B RABAC1 RABEP1 RABGEF1 RAD21 RAD50 RADX RALB RALGDS RALGPS1 RAP1GAP RAP2C RAPGEF1 RAPGEFL1 RASA3 RASGRP1 RASGRP3 RASGRP4 RASSF1 RB1 RBBP7 RBBP8 RBL2 RBM14 RBM25 RBM26 RBM4 RBM4B RBMS1 RBX1 RCAN3 RCC2 RCHY1 RCN2 RCVRN RDH13 RECK RELB RENBP REPIN1 RETN REV1 REXO4 RFC5 RFTN1 RGL1 RGL4 RGS19 RHAG RHBDD2 RHBDF2 RHD RHOF RHOG RHOT1 RIC8B RILPL2 RIN3 RIOX1 RIT1 RMI1 RMP64 RNASE1 RNASE2 RNASE3 RNASE4 RNASE6 RNASEH1 RNASEH2B RNASEL RNF125 RNF135 RNF144B RNF146 RNF149 RNF157 RNF181 RNF214 RNF216 RNF24 RNFT1 ROGDI ROPN1L RORA RORC RP2 RP9 RPA1 RPA2 RPA4 RPAP2 RPAP3 RPGR RPGRIP1 RPL14 RPL15 RPL18 RPL22 RPL3 RPL32 RPL36 RPL38 RPLP0 RPS16 RPS19 RPS23 RPS3 RPS4X RPS5 RPS6 RPS6KA1 RPS6KA5 RPUSD2 RPUSD4 RRAGC RRAGD RRAS RRAS2 RRBP1 RRN3 RRP15 RRP1B RSAD1 RSAD2 RSBN1L RSL1D1 RTL6 RTN1 RTN2 RTN4 RTP4 RTTN RUFY3 RUNX2 RUNX3 RUSF1 RUVBL1 RYK S100A11 S100A12 S100A6 S100A8 S100A9 S100P SACS SAMD14 SAMD3 SAMD8 SAMD9 SAMD9L SAMSN1 SAP30 SAR1B SARM1 SARS2 SAT1 SATB1 SBF2 SBK1 SBNO2 SCAMP3 SCAP SCCPDH SCD SCFD2 SCML1 SCML4 SCN9A SCO2 SCPEP1 SCRN1 SCYL2 SDAD1 SDC1 SDF2 SDHAF3 SDHC SEC22B SEC31B SECTM1 SELENOM SELL SELP SEMA4A SEMA4B SEMA4D SEMA4F SEMA6B SEPHS2 SERINC2 SERPINA1 SERPINB1 SERPINB10 SERPINB2 SERPINB8 SERPING1 SERTAD1 SERTAD3 SESN2 SESN3 SESTD1 SETDB2 SF3A1 SF3A2 SF3A3 SF3B3 SFI1 SFMBT1 SFMBT2 SFT2D1 SFT2D2 SFXN5 SGMS2 SGSM2 SH2B2 SH2D1A SH2D1B SH2D2A SH3BP5L SH3GLB1 SH3KBP1 SH3PXD2B SH3YL1 SHISA5 SHKBP1 SHLD2 SHOC1 SHPRH SIAH2 SIDT1 SIGIRR SIGLEC5 SIGLEC8 SIGLEC9 SIL1 SIN3A SIPA1L2 SIRAL2 SIRPA SIRPB1 SIRPD SIRPG SIRT1 SIT1 SKAP1 SKAP2 SLA SLAMF1 SLAMF6 SLAMF8 SLBP SLC11A1 SLC12A2 SLC12A9 SLC16A10 SLC1A3 SLC1A5 SLC22A15 SLC22A16 SLC22A4 SLC23A2 SLC25A15 SLC25A17 SLC25A23 SLC25A24 SLC25A28 SLC25A36 SLC25A38 SLC25A39 SLC25A40 SLC25A43 SLC25A5 SLC26A6 SLC26A8 SLC27A1 SLC29A1 SLC2A3 SLC2A5 SLC35B1 SLC36A1 SLC36A4 SLC37A3 SLC38A1 SLC38A10 SLC39A1 SLC39A10 SLC39A6 SLC39A8 SLC40A1 SLC41A3 SLC44A1 SLC45A3 SLC46A2 SLC49A3 SLC49A4 SLC4A5 SLC4A7 SLC66A2 SLC66A3 SLC67A2 SLC68A1 SLC6A12 SLC71A2 SLC7A5 SLC7A6 SLC9A8 SLC9D1 SLCO4A1 SLCO4C1 SLFN13 SLFN5 SLITRK4 SLPI SMAD3 SMAD4 SMAD5 SMAD7 SMARCAD1 SMARCC1 SMARCD3 SMPD3 SMPDL3A SMYD2 SMYD3 SMYD4 SNRPD3 SNX20 SNX25 SNX3 SOCS1 SOCS3 SORBS3 SORT1 SOS2 SP100 SP4 SPA17 SPCS3 SPHK1 SPI1 SPIN3 SPN SPNS3 SPOCK2 SPPL2A SPRED1 SPRYD3 SPTAN1 SPTLC2 SQOR SRFBP1 SRGAP1 SRP19 SRPK1 SRPK2 SRRM1 SRRM2 SSBP2 SSBP3 SSRP1 ST14 ST3GAL2 ST3GAL4 ST3GAL5 ST6GAL1 ST6GALNAC3 ST6GALNAC6 ST8SIA1 STAB1 STARD3NL STAT4 STBD1 STEAP3 STIL STIM2 STK16 STK3 STK39 STOM STRBP STX10 STX11 STXBP2 STYXL1 SUCLG2 SUCNR1 SULF2 SULT1B1 SUMF2 SYCP2 SYN2 SYNE2 SYTL2 TACSTD2 TAF13 TAF15 TAF1B TAF4 TAGAP TAL1 TAP1 TARBP1 TARDBP TBC1D14 TBC1D2 TBC1D4 TBC1D7 TBC1D8 TBC1D9 TBKBP1 TBPL1 TBX21 TC2N TCEA2 TCEA3 TCEAL9 TCERG1 TCF25 TCF7 TCF7L2 TCL1A TCN1 TCN2 TCTN1 TDP1 TDRD3 TDRD7 TDRD9 TERF2IP TEX10 TEX2 TFB1M TFDP1 TFE3 TFF3 TFPI TFRC TGFA TGFB1I1 TGFBI TGFBR3 TGFBRAP1 TGIF2 THNSL1 THOC1 THOC5 THUMPD1 TIAM1 TIAM2 TIFA TIMM10 TIMP1 TIMP2 TIPARP TIPE1 TIPE3 TK1 TKTL1 TLCD4 TLE5 TLR2 TLR4 TLR5 TLR7 TLR8 TMC4 TMC6 TMC8 TMCC1 TMCC2 TMEM106B TMEM109 TMEM11 TMEM116 TMEM119 TMEM120A TMEM121B TMEM144 TMEM14A TMEM154 TMEM156 TMEM158 TMEM165 TMEM169 TMEM176A TMEM176B TMEM18 TMEM181 TMEM185B TMEM209 TMEM267 TMEM33 TMEM42 TMEM51 TMEM60 TMEM88 TMEM91 TMLHE TMOD3 TMT1B TMTC1 TMUB2 TNFAIP3 TNFAIP6 TNFAIP8 TNFRSF1A TNFRSF25 TNFSF10 TNFSF13 TNFSF13B TNIK TNNI2 TNPO3 TNRC6C TOLLIP TOM1 TOMM20 TOMM40L TOMM70 TOP2A TOP2B TOP6BL TOR1A TOR1AIP2 TOR1B TOX TP53I11 TP53I13 TP53I3 TPD52L2 TPK1 TPM1 TPP2 TPST1 TPST2 TPX2 TRAF1 TRAF3IP2 TRAF5 TRAFD1 TRAPPC5 TRAPPC6A TRAT1 TREML2 TRERF1 TRIB1 TRIB2 TRIM21 TRIM22 TRIM25 TRIM32 TRIM44 TRIM6 TRIM68 TRIM69 TRIP13 TRIP6 TRIT1 TRMT11 TROAP TRPM2 TRPM6 TRPS1 TRRAP TSC22D4 TSEN2 TSEN34 TSEN54 TSHZ1 TSHZ2 TSHZ3 TSLIG1 TSPAN13 TSPAN14 TSPAN18 TSPAN3 TSPAN32 TSPAN5 TSPO TSPYL1 TSPYL2 TSR2 TTC12 TTC16 TTC19 TTC27 TTC31 TTF2 TTK TTYH2 TUBA1A TUBB1 TUBB2A TUBG1 TUBGCP4 TUBGCP5 TUBGCP6 TULP4 TWF1 TXK TXN TXNDC17 TXNIP TXNL4B TYMS TYSND1 TYW3 UBAP1 UBAP2 UBASH3A UBE2C UBE2F UBE2G2 UBE2J1 UBE2Q2 UBIAD1 UBL5 UBQLN4 UBTD1 UFSP2 UGCG UHRF1 UHRF2 UNG UPB1 UPF3A UPP1 UPRT UQCRC1 UQCRQ USP10 USP11 USP13 USP24 USP36 USPL1 UST UTP15 UTP6 UTRN VAMP3 VAMP5 VAMP7 VAPA VASP VAT1 VEGFB VEZT VIPR1 VMA22 VNN1 VNN2 VPREB3 VPS13A VPS13C VPS25 VPS54 VSIG4 VSIR VSTM1 WARS1 WASHC3 WBP11 WDCP WDFY3 WDR19 WDR36 WDR54 WDR59 WDR6 WDR73 WDR74 WDR75 WDR82 WIPF1 WIPI1 WSB1 WSB2 WWP1 XK XPC XPO4 XPO5 XYLT1 YBX1 YIF1B YIPF1 YIPF4 YOD1 YPEL1 YPEL4 YWHAE YWHAQ ZAP70 ZBTB16 ZBTB20 ZBTB24 ZBTB25 ZBTB4 ZBTB40 ZBTB9 ZC3H14 ZC3H3 ZC3H8 ZCCHC14 ZCCHC7 ZDHHC12 ZDHHC14 ZDHHC19 ZDHHC20 ZDHHC23 ZDHHC3 ZDHHC8 ZFAND1 ZFP14 ZFP3 ZFP36L2 ZHX2 ZMAT5 ZMIZ1 ZMPSTE24 ZMYM3 ZMYM6 ZMYND11 ZMYND15 ZNF101 ZNF134 ZNF146 ZNF154 ZNF17 ZNF211 ZNF217 ZNF223 ZNF23 ZNF230 ZNF234 ZNF248 ZNF25 ZNF256 ZNF26 ZNF266 ZNF275 ZNF281 ZNF282 ZNF3 ZNF30 ZNF302 ZNF319 ZNF320 ZNF329 ZNF337 ZNF33B ZNF362 ZNF366 ZNF395 ZNF398 ZNF429 ZNF431 ZNF438 ZNF439 ZNF467 ZNF512 ZNF514 ZNF529 ZNF540 ZNF548 ZNF550 ZNF559 ZNF573 ZNF600 ZNF609 ZNF614 ZNF652 ZNF680 ZNF683 ZNF689 ZNF766 ZNF786 ZNF787 ZNF789 ZNF792 ZNF827 ZNF83 ZNF831 ZNF91 ZNHIT1 ZSCAN18 ZSWIM6 ZYX ZZZ3
